Source: Rummagene, which extracts columns of genes from supplementary tables. Genes are given as human symbols even where the study used another organism, and not in the table's order.

Genes (5): SLC1A1, SLC1A2, SLC1A3, SLC1A6, SLC1A7
Column: ijms-20-05674.nxml--Glutamate_Transporters_Subtype; ijms-20-05674.nxml--Rodent_Homologue
Caption: EAAT4 and EAAT5 [17,18]. The five different EAAT subtypes show different patterns of expression (**Table 1**)  Na+-dependent excitatory amino acid transporters (EAATs): glutamate–aspartate transporter (GLAST), glutamate transporter-1 (GLT-1), excitatory amino acid carrier1 (EAAC1)GLASTGLT-1EAAC1EAAT4EAAT5

Paper: PMC6888595
